Paper: PMC4598440
Gene lists read by software from the paper's tables and supplementary files (Rummagene). Names were converted to human gene symbols, whatever the organism studied; row order is not kept.

Column: CN-13-279.nxml--Subtype
Caption: **1**  TRP knock-out (KO) and respiratory system phenotypeTRPC6TRPA1TRPV1TRPV2TRPV4TRPM2
Genes (6): TRPA1 TRPC6 TRPM2 TRPV1 TRPV2 TRPV4
